Paper: PMC7103208
Gene lists read by software from the paper's tables and supplementary files (Rummagene). Names were converted to human gene symbols, whatever the organism studied; row order is not kept.

Column: main.nxml--CD_name
Caption: three international swine CD workshops [20], [21], [22] and studies using crossreactive antibodies—summarized in **Table 2**  Reagents used for labelling of surface molecules on porcine APCCD1CD4CD2CD11R1CD11R2CD14CD16CD32CD40CD80/86CD86CD116CD123CD163CD172aCD184CD191CD206CD208MHC class II
Genes (12): CD2, IL3RA, CD86, CCR1, MRC1, CD163, LAMP3, CXCR4, CD14, CSF2RA, CD4, CD40
